Paper: PMC7313471
Source: Rummagene, which extracts columns of genes from supplementary tables. Genes are given as human symbols even where the study used another organism, and not in the table's order.

Column: ijms-21-03934.nxml--Partner
Caption: The role of HSPs in the eukaryotic DNA damage response system is summarized in **Table 1**  The role of HSPs in eukaryotic DDR mechanisms. The key DNA repair components were provided with types of lesions repaired during DDR [2,100] with modificationsMGMTAPE1Not identifiedMSH2/MLH1TLS polymerasesKu80BRCA2FANCAATRATM[140]
Genes (6): APEX1 ATM ATR BRCA2 FANCA MGMT
